Paper: PMC3566108
Gene lists read by software from the paper's tables and supplementary files (Rummagene). Names were converted to human gene symbols, whatever the organism studied; row order is not kept.

Column: pone.0055910.s009.xlsx-Table_S4-Unnamed_0
Caption: 3 show 124 mRNAs differentially expressed in TNBC relative to adjacent non-tumor breast samples (**Table S4**)  Dysregulated mRNAs in Normal vs Tumor comparison in the entire cohort.(XLSX)  Click here for additional data file
Genes (123): ABCB1, AKT1, AR, AREG, ATM, BCL2, BCL6, BIRC5, CASP10, CAV1, CCN2, CCND2, CD34, CDH11, CDK6, CDKN1A, CDKN2A, CDKN2C, CEBPA, CSF1R, CSF3, CSF3R, CYP1A1, DLC1, EGF, EGFR, EGR1, EPS8, ERBB4, ESR1, ETS1, ETS2, ETV1, FAS, FGF1, FGF2, FGFR1, FGFR2, FGFR3, FGFR4, FGR, FLT1, FLT3, FOLR1, FOS, FOSL2, FRZB, FYN, GAS1, GATA1, GNAS, GRB7, HCK, IGF1, IGFBP2, IGFBP3, IGFBP6, IL1A, IL1B, IL4, IL6, IRF1, JUN, JUNB, KDR, KIT, L1CAM, LAMB1, LCK, LIF, LMO1, LMO2, MAP3K8, MAPK10, MET, MMP2, MMP9, MPL, MYB, MYBL2, MYC, MYCN, NGFR, NTRK1, NTRK2, NTRK3, PDGFA, PDGFRA, PDGFRB, PIM1, PLA2G2A, PLAT, PLG, PPARG, PTHLH, PTPRG, RB1, RET, S100A4, SERPINE1, SPI1, SPP1, TAL1, TEK, TERT, TGFA, TGFB1, TGFBI, TGFBR2, TGFBR3, THPO, TIMP1, TIMP2, TIMP3, TNFRSF1B, TNFSF10, TOP2A, TP53, WEE1, WFDC2, WNT1, WNT10B, WT1
